Paper: PMC11469184
Gene lists read by software from the paper's tables and supplementary files (Rummagene). Names were converted to human gene symbols, whatever the organism studied; row order is not kept.

Column: ADHM-13-2302905.nxml-Table_1-Gene
Genes (12): MMP2, TGFB1, COL1A1, COL3A1, HPRT1, ACTA2, ELN, FN1, DES, TIMP2, YWHAZ, MKI67
